Paper: PMC10037800
Gene lists read by software from the paper's tables and supplementary files (Rummagene). Names were converted to human gene symbols, whatever the organism studied; row order is not kept.

Column: 12929_2023_912_MOESM3_ESM.xlsx-shPES1_VS_SCR_FPKM_1-Gene_Symbol
Caption: transfected with SCR or shPES1 to profile significantly altered genes by PES1 knockdown (Fig. **3**)  Additional file 3. Additional dataset S2
Genes (312): HES7, UPP1, CD24, GADD45B, AKAP12, PKN1, SEMA4C, PPARGC1A, SH3GL2, ZSWIM4, CEACAM19, DDIT3, DNMT3B, CD68, ATP1B1, SHB, NR4A2, IFT81, GRB7, KLHL13, GRB14, UGCG, ITGA2, TBC1D17, FOSL1, PITPNC1, TMEM231, MAN1A1, ZNF239, LTBP3, SAMD11, EPS8L3, EPHA2, H3C10, DMD, GLIS3, XYLT1, OSGIN1, GDF15, AKR1C2, H2BC21, TINAGL1, OTX1, NPC1, EPAS1, KIRREL1, CPEB2, H2BC9, RAB31, PIR, B3GNT3, CYB5D2, LPL, C12orf75, PDP1, RND3, SLC29A1, ADM, ZBTB20, CHST2, CREG2, GPNMB, SCIN, IER3, CRELD1, AKR1C3, HK2, RBCK1, ATP1B3, PPP1R15A, ARHGAP42, FBLIM1, NTN4, HSD17B10, PLEK2, MANF, ERMAP, CCN1, RASGEF1B, GJB3, C4BPA, THSD4, CYSRT1, CD83, HYOU1, SLC2A13, RDH5, HELZ2, KITLG, AXL, ANOS1, WASHC3, LCN10, NT5E, FSD1, FN3K, CD82, OAF, SLC4A7, ESPN, TNFRSF10C, IL4R, USH1C, FCHO1, GCLM, MYLK, MAFF, GEM, SPINK5, PACC1, PLEKHH1, P2RY6, TAP2, SLC39A10, LCN2, DAAM1, CLMB, CRISPLD2, FLRT3, SLC16A9, DUSP2, ITPR1, PLIN2, PDE3B, SPRED2, MMP24, TRABD2B, GPRC5A, MT2A, SOX13, S100A2, GPRIN2, CTTNBP2, DSEL, ADGRE2, CYP26B1, ELK3, HSP90B1, CHST13, SOAT1, SPHK1, EPHX1, NR1D1, EMP1, PDIA4, SLC16A13, PROCR, MYADM, SERPINE1, COPZ2, SERPINE2, FLVCR2, MARCOL, ADGRG6, UBASH3B, TGFBI, APLP1, ITGB4, ZNRF1, ABHD17C, PLAUR, G6PD, UNKL, MAMDC2, RHOBTB1, TGM2, IER2, PTGES, EIF4EBP2, RNF150, FJX1, ANPEP, DUSP4, SPINK13, KRCC1, APOBEC3B, ETV4, CPNE7, MICAL2, ARHGEF18, SYT17, MAOB, KCNJ12, SELENOW, IL15, DUSP7, ALPI, CPLANE1, SH3RF3, TNFRSF12A, H4C8, DUSP5, DKK1, H2AC6, ISG15, CYP1B1, H1-0, DERL3, H2BC5, MLKL, KAZALD1, GLCE, CCN2, PEAR1, ITGA5, FICD, FOXQ1, SOX9, NEDD9, PEG10, COQ8A, KIF21B, SNX10, OSBP2, DYNLRB1, ARSB, CHAC1, FAM234B, IGF2BP2, RIN1, SH2D2A, PHLDA2, ALPL, GJC1, DYRK1B, CBARP, SNAI2, HRCT1, ACVR1B, RHOV, MESP1, COBLL1, PLAC8, INSL4, BMERB1, BCL2L15, KRT17, ZNF713, H2BC12, PTPRJ, HPD, TAF4B, CLDN1, PLK3, HSPB7, IFIT1, TMEM116, CELF2, PHLDA1, HRH1, NFKBIE, OSBPL7, MAP2K6, GP1BB, TPD52L1, UBALD2, NOG, TPBG, SERPINI1, ENTPD2, RHOU, C1orf116, SCNN1A, IL18, TM4SF1, HEBP2, NREP, LIMA1, TIGD2, ACOT1, IGFBP6, PEX39, CLDN2, ECM1, ETV1, FYN, STAMBPL1, HSPA5, PRR15, BIRC3, ALDH3A1, CBS, SLC51B, BTG2, ITPRIP, HERPUD1, PLEKHG1, ASNS, TMC7, NINJ2, CA9, PRNP, STC2, KDM6B, FOS, ADAMTSL4, RELB, SMOX, EHD4, RSPO3, SERINC2, BHLHA15, OPN3, ULBP2, NFKB2, H3C8, RORC, DHRS3, GSTA4, ICAM1, ATG2A, SLC22A5

Column: 12929_2023_912_MOESM1_ESM.docx-1-Gene_Symbol; 12929_2023_912_MOESM1_ESM.docx-2-Gene_Symbol
Caption: HEK293T cells, KYSE**1**  Additional file 1: Fig. S1. Expression and clinical significance. Fig. S2. Effect of PES1 on tumor formation in vitro and in nude mice. Fig. S3. The infiltration analysis of other immune cells. Fig. S4. Correlation of PES1 and IL15 in ESCC. Fig. S5. Co-immunoprecipitation assay of PES1 with ILF3 and ILF2 in EC9706 cells. Fig. S6. The effect of PES1 and PES1 mut on the ILF3-dependent expression of IL15. Fig. S7. Representative PLA images detecting the interaction between endogenous PES1 and ILF3 in pre-treatment pCR and non-pCR tissues. Table S1. Consistently upregulated genes through Venn diagram analysis. Table S2. Pearson correlation analysis of CD8A with listed genes. Table S3. Pearson correlation analysis of CD8B with listed genes. Table S4. The correlation between PES1 expression levels and clinicopathologic features of the ESCC patients. Table S5. Primary antibodies used in this study
Genes (56): IGF2BP3, DLGAP5, FSCN1, FEN1, CBX3, KYNU, TACC3, FZD6, GMPS, HAT1, SUPT16H, ISG15, KPNA2, ADAR, TYMP, PBK, PRC1, OAS2, MKI67, TPX2, RRM2, EIF2AK2, NUSAP1, MCM5, KIF4A, CHAF1A, NASP, ATAD2, MCM7, OAS3, NOLC1, STAT1, IFI30, CKS1B, KIF2C, PES1, MCM4, UBE2C, SMC2, NCAPH, DNMT1, NMI, PCNA, TFRC, TRIP13, MMP14, CDK1, HMGB3, RFC4, KIF23, SLC2A1, LAMB3, SSRP1, MCM2, TOP2A, MYO1B

Column: 12929_2023_912_MOESM4_ESM.xlsx-Control_protein-Gene_ID
Caption: the group of 3xFlag-PES1 but not in the control (Fig. 5A and Additional file **4**)  Additional file 4. Additional dataset S3
Genes (81): KCTD2, RPS4X, CLNS1A, KRT9, RPLP0, HNRNPA1, ELAVL1, HNRNPC, KRT78, HRNR, RBM10, KIF11, KCTD5, DDX17, WDR77, KRT16, RPL10A, HNRNPA2B1, KRT5, RPL9, STK38, DSG1, RPL7, DCD, HSPA8, SF3B2, HNRNPH1, RPS3, KRT4, PRMT5, KRT6A, RPL7A, SNRPA, PRDX1, KRT10, RPL19, MAP7, ATP5F1B, THRAP3, PABPC1, RPL18, SPIN1, DHX15, EIF4B, RPS6, RPL8, PPM1B, KRT13, RPL12, HNRNPL, ALB, ACTB, SNRPB, MVP, PARP4, HNRNPK, RPS3A, SRSF1, SRSF7, SF3B3, TUBA1B, TUBB6, PRPS2, SLC25A5, NPM1, HSPA5, KRT2, NUCLEOLIN, EEF1A2, HNRNPU, PABPC4, RPL27A, RPL6, RPL24, RPL14, RPL4, RPS2, KRT14, SLC25A6, RPL10, KRT1

Column: 12929_2023_912_MOESM4_ESM.xlsx-3xFlag-PES1_IP_protein-Gene_ID
Caption: the group of 3xFlag-PES1 but not in the control (Fig. 5A and Additional file **4**)  Additional file 4. Additional dataset S3
Genes (472): KRT9, LBR, PURA, KHDRBS1, NAP1L1, LRRC59, RBM27, RRP8, XRN2, HNRNPUL2, SF3A3, ALYREF, SNRPA, RPL31, PRKRA, EEF1A1, NSUN2, UBTF, RPL19, MRPL11, GLYR1, RPL8, SLC25A13, YBX2, SERBP1, IPO7, STK38, AP2B1, SRSF5, SLC25A5, RBMX, BMS1, RPL18A, XRCC5, GNL3L, DNAJC9, ATAD3A, ARMCX3, RPS3A, EIF6, TFAM, PSMD1, ACTL6A, RRP1, TOE1, KRR1, RFC1, AP2A1, KRT13, NPM1, HERC5, PWP1, RPS16, NUSAP1, MRPS2, RPS6, SYNCRIP, MOV10, KRT77, NSUN5, C8orf33, FAM120A, ELAVL1, LRPPRC, MYO1E, EZR, CHTOP, WDR5, CSNK2A1, MRPL46, HNRNPUL1, DHX36, MRPL15, SLC25A1, SERPINB12, SNRPD3, CLIC2, COPA, RPL21, SFPQ, HNRNPA3, EBNA1BP2, RPL10, SRPK1, RHOJ, YTHDC2, PABPC4, NAT10, RPL32, DDX55, WDR12, NOP2, NOP9, LTV1, G3BP1, SRSF3, TIMP3, MOGS, NOP16, ACOT9, PSMB4, A1CF, PSMB6, TRA2B, YY1, DHX57, RPS3, SRP68, CSNK2A2, DDX5, CAPRIN1, ABCF1, KRT78, ILF3, RPL30, RSL1D1, RPS7, DDX31, KRT2, PLRG1, DDX23, NAP1L4, OTUD4, H1-0, NCBP1, PABPC1, GPATCH4, PRMT5, ANKZF1, RPSA, FUS, HNRNPK, RPL27A, DKC1, KPNA2, HNRNPU, PRPS1, LGALS3BP, DHX37, SLC25A11, BCLAF1, HSP90AB1, RPL17, THRAP3, MRPS22, ABCF2, RPS18, GCNT4, DNAJC21, RPS13, DNAJA1, HSPA9, HNRNPA1, TRA2A, CLNS1A, HNRNPA2B1, CCDC87, MRPS7, GNL3, DHCR7, ALB, MAGED2, SF3B2, ATP5F1A, TOP2B, RPN1, IGF2BP3, CMSS1, STK38L, NOC3L, PSMA5, DDX3X, RPS23, RPL4, PSMD8, RPLP0, GRWD1, PSMC5, YTHDF2, MPHOSPH10, KARS1, SNRPA1, RPL14, SRRM2, KIF11, RPS25, UTP18, MRPS34, MPG, PSMB3, AIFM1, TECR, AQR, TRIM28, RPS4X, WDR77, SLC25A6, BUD13, MTDH, DDX21, U2AF2, RCC2, RPL7A, RPL18, CSNK2B, ACTB, TOP1, LUC7L2, YBX1, DDX47, KRT4, RPLP2, TMEM33, HNRNPAB, ZC3HAV1, TBL3, DDX18, DDX6, OASL, LUC7L3, CKAP4, STT3B, KRT5, RPL27, SMARCA5, NEK2, HNRNPD, FAM111B, RBBP4, CCDC171, DDX54, PSMA3, HNRNPA0, NOP58, MAP7, RPL6, DIMT1, KCTD5, FARP1, RPL34, H1-10, SNRPB2, SEC61A1, SRSF8, PSMB2, TUBB4B, KRT6A, MRPS23, SRSF6, CCDC86, RPL35, MATR3, ARHGEF2, RFC3, DHX30, SPIN1, CPT1A, MAP7D1, NUCLEOLIN, RBM10, IVNS1ABP, TOP2A, FBL, DHCR24, CDK1, RCL1, LAS1L, DPM1, EXOSC10, RPS11, TRIM26, SF3B1, EIF2S3, PRPF19, DHX15, FRG1, CSDE1, H1-1, SF3B3, CBR3, XRCC6, SF3B4, ILF2, PSMB1, PSMA1, SRSF9, H1-3, FLG2, PRDX1, EXOSC2, KIF2A, TUBA1B, MRPS27, TBL2, FXR1, RPS15A, EXOSC5, H2AX, PTDSS1, HKDC1, SSR1, KRT16, SEMA3B, RPL13A, MVP, MRPL1, AFG2A, AP2M1, RPS14, LARP1, RPL35A, SLC25A3, RPS20, KPRP, AFG2B, UPF1, RPL10A, PARP4, PSMA4, GNL2, TMA16, PCBP1, PBXIP1, H2BC1, TUFM, KRT10, RRP12, GTPBP4, KRT1, SMC2, EIF4B, SRP14, FXR2, TUT7, WDR76, C2CD2, HNRNPH1, BYSL, MRPL19, KCTD2, TMCO1, RPS8, CHERP, KRT14, SRSF1, DSP, RPL15, EXOSC4, DDX27, DHX9, TRAM1, SLC25A10, ATAD3B, RPL5, RPL13, RPL28, ATP5F1C, RPL23, DDX17, RPL11, PTCD3, HP1BP3, TRMT2A, HNRNPF, SRSF7, ANKFY1, ANXA2, RPL3, DDX1, RPL7L1, HNRNPM, COPE, BRIX1, DCD, PTBP1, PGAM5, ASPH, CHLSN, BCAS2, PPM1B, NUDT21, RPS9, HNRNPC, PSMC1, EIF2S2, HRNR, TSR1, MTREX, RBM17, FTSJ3, RPS27, RPL29, HSPD1, SSB, EMD, HDAC2, ATP5F1B, TUBB, NCAPD3, EXOSC3, HSPA8, EXOSC9, DNAJA3, PES1, SART3, PUF60, HADHB, HSPA5, RBM39, RPL9, DSC1, PSMA6, EXOSC6, HNRNPR, RPS5, BOP1, MRPL9, CCN1, RPF2, RPL23A, RPL24, RPL12, DDX50, RPS24, EIF2S1, DDX24, TRIM21, HSPB1, U2SURP, H1-5, PHF6, COPRS, RPLP1, JAK1, SPINDOC, HELZ2, NOP56, PSMC4, ZCRB1, MYBBP1A, MAGT1, USP10, EXOSC8, GRSF1, LMNA, SNRPB, NCAPG2, TRIM25, LAMA5, IGF2BP1, RPS2, PRPSAP1, SMC4, RFC5, SF3A1, RPS27A, JUP, NHP2, HNRNPL, RIOK1, RPL26, GAR1, POLRMT, PARP1, G3BP2, RBM28, FLNA, PSMA8, RPL7, CDC5L, RPS19, OAS3
